Paper: PMC8097364
Gene lists read by software from the paper's tables and supplementary files (Rummagene). Names were converted to human gene symbols, whatever the organism studied; row order is not kept.

Column: main.nxml--Gene
Caption: Also see**Table 5**  Pathogenic mutations in meiotic recombination and DNA repair genes in infertile male patientsDMC1SYCE1SYCP3FANCMUSP26SPO11FANCAMEIOBSYCP2XRCC2
Genes (10): SYCE1, DMC1, SYCP3, XRCC2, MEIOB, SPO11, FANCA, FANCM, SYCP2, USP26
